Gene lists read by software from the paper's tables and supplementary files (Rummagene). Names were converted to human gene symbols, whatever the organism studied; row order is not kept.

Genes (8): ABCG5, ABCG8, APOB, APOE, LDLR, LDLRAP1, LIPA, PCSK9
Column: mmc1.docx-1-Carrier_N
Caption: 5 double heterozygotes, 12 LDLR compound heterozygotes, and 4 LDLR homozygotes were also identified. **Supplemental Table 1**  Supplemental Tables 1–6

Genes (6): ABCG5, APOE, LDLR, LIPA, PCSK9, STAP1
Column: mmc1.docx-2-Gene
Caption: 5 double heterozygotes, 12 LDLR compound heterozygotes, and 4 LDLR homozygotes were also identified. **Supplemental Table 1**  Supplemental Tables 1–6

Paper: PMC9627923
